Paper: PMC7434774
Gene lists read by software from the paper's tables and supplementary files (Rummagene). Names were converted to human gene symbols, whatever the organism studied; row order is not kept.

Column: 41419_2020_2846_MOESM1_ESM.docx-1-; 41419_2020_2846_MOESM3_ESM.docx-1-
Caption: Supplementary information
Genes (9): ALOX12, ALOX15, CCL2, CCL4, FPR2, IL6, MMP2, MMP3, MMP8
